Paper: PMC11043229
Gene lists read by software from the paper's tables and supplementary files (Rummagene). Names were converted to human gene symbols, whatever the organism studied; row order is not kept.

Column: dci230038.nxml-Table_1-Gene_symbol
Genes (8): INS HNF4A HNF1B GCK HNF1A NEUROD1 CEL PDX1
